Paper: PMC11334304
Gene lists read by software from the paper's tables and supplementary files (Rummagene). Names were converted to human gene symbols, whatever the organism studied; row order is not kept.

Column: 13046_2024_Article_3150.nxml--Gene
Genes (14): UPK3BL1, PYCR2, SNCG, F2RL1, CAPRIN2, ZEB1, PPP1R3E, SNAI1, ARHGAP1, GSPT1, TWIST1, MAP2K3, NAT1, ATP6V1B1

Column: 13046_2024_3150_MOESM2_ESM.pdf-2-Unnamed_0
Genes (45): PERP, AGRN, ULK3, OSBPL3, SFTA2, CLK2, CNP, MTIF3, PAQR7, SHC1, C2CD2L, H2BC18, FN3KRP, PRKACA, H2BC5, EBF1, UPK3B, MLLT6, HOXB8, C1orf116, MOSMO, H3C4, LRRC61, MAP2K3, ANXA9, ARHGAP23, FARP1, POGZ, KATNAL1, MAN2C1, PGBD2, RUNX2, RBM26, CPAP, ORAI3, PGAP3, UBTF, GPX8, RAB17, PYGO2, H4C16, MARVELD1, H2AC6, PABIR2, H4C8

Column: 13046_2024_3150_MOESM2_ESM.pdf-3-Unnamed_0
Genes (13): UBE2K, ALG2, MAP7, LRRC59, RIMKLA, UBE2D2, IFNGR1, GLO1, USP7, BCAS4, ENOPH1, SH3D19, UBTD2
